Paper: PMC10710069
Source: Rummagene, which extracts columns of genes from supplementary tables. Genes are given as human symbols even where the study used another organism, and not in the table's order.

Column: pnas.2315096120.sd04.xlsx-CUT_RUN-Unnamed_2
Caption: Dataset S04 (XLSX)  Click here for additional data file
Genes (2220): AADACL4, AAR2, AARS2, AASS, ABAT, ABCA1, ABCA13, ABCA5, ABCA7, ABCA8, ABCB1, ABCB10, ABCC2, ABCC4, ABHD12, ABHD2, ABI3BP, ABL1, ABLIM3, ABR, ABTB3, ACAA1, ACACA, ACBD6, ACMSD, ACOT11, ACP3, ACSBG1, ACSL3, ACSL5, ACSL6, ACSM1, ACSM2A, ACSM2B, ACTL7B, ACTL9, ACTN1, ACTR3C, ACTRT1, ACVR2A, ACYP2, ADA2, ADAM23, ADAM28, ADAMTS4, ADAMTS8, ADCY10, ADCY5, ADCY8, ADGRE2, ADGRF1, ADGRF4, ADGRL2, ADGRV1, ADORA2B, AEBP2, AFAP1L2, AGA, AGAP1, AGK, AGPAT4, AGR3, AGT, AHCTF1, AICDA, AJAP1, AKAP1, AKAP3, AKAP6, AKR1B10, ALAS1, ALDH1B1, ALDH3A1, ALDH4A1, ALDH8A1, ALG10, ALK, ALKBH3, ALLC, ALOX5AP, ALPK1, ALPL, ALPP, ALS2CL, AMD1, AMELY, AMIGO2, AMN1, ANAPC4, ANAPC7, ANGPT4, ANK1, ANK3, ANKRA2, ANKRD28, ANKRD30B, ANKRD31, ANKRD33B, ANKRD46, ANKRD55, ANKRD65, ANKRD9, ANKS1B, ANO2, ANO5, ANOS1, ANXA1, ANXA10, ANXA11, ANXA13, ANXA2, ANXA4, AOAH, AOPEP, AOX1, AP1B1, AP1S3, APOA1, APOL1, APOL4, APOL6, APPL2, AQP10, AR, ARAP2, ARAP3, ARC, AREL1, ARFGAP3, ARHGAP15, ARHGAP25, ARHGAP32, ARHGAP8, ARHGEF11, ARHGEF26, ARHGEF3, ARHGEF37, ARHGEF38, ARHGEF4, ARHGEF5, ARHGEF7, ARL11, ARL4C, ARL6IP6, ARMH2, ARMH4, ARPC2, ARRDC3, ARSF, ARSJ, ASAP2, ASB7, ASCC1, ASIC2, ASNSD1, ASPRV1, ATAD2B, ATE1, ATG4B, ATG7, ATL2, ATOH1, ATP10B, ATP1A1, ATP1B1, ATP2A2, ATP4B, ATP5PF, ATP5PO, ATP6V1C1, ATP8A1, ATP8B1, ATP9B, ATPSCKMT, ATRN, ATXN1, AUH, AVPR1A, AZGP1, B3GALNT1, B3GAT2, B4GALT6, BAGE, BAIAP2L1, BAK1, BANK1, BARD1, BASP1, BATF3, BAX, BBOF1, BBS10, BBS12, BCAR3, BCAT1, BCKDHA, BCL2L14, BCOR, BCR, BDKRB2, BEND5, BHMT, BICDL1, BIK, BIN1, BIN2, BLTP1, BLTP3A, BMERB1, BMPER, BMS1, BNC2, BNIP2, BNIP3, BOK, BPY2B, BRD1, BRD3, BRINP1, BTBD2, BZW1, C10orf53, C11orf86, C11orf87, C11orf91, C12orf75, C13orf42, C14orf132, C16orf82, C17orf58, C17orf67, C1QL1, C1QTNF7, C1orf105, C1orf146, C2CD2, C2CD4A, C3orf18, C3orf62, C4BPA, C4orf33, C4orf50, C7orf33, C8B, C8orf33, CA6, CABCOCO1, CACNA1A, CACNA2D3, CACNB4, CACNG1, CACUL1, CADPS2, CALCOCO1, CALCRL, CALN1, CAMK1D, CAMKMT, CAMP, CAMSAP1, CAMTA1, CAP1, CAPN13, CAPN2, CAPN6, CAPN8, CAPS2, CARD11, CARD18, CARMIL1, CASK, CASP10, CASP7, CASP8, CASP9, CAT, CAVIN2, CBLB, CBLIF, CBS, CCBE1, CCDC102B, CCDC112, CCDC116, CCDC138, CCDC149, CCDC185, CCDC62, CCDC7, CCKAR, CCL1, CCL2, CCL20, CCL28, CCL8, CCN4, CCND2, CCNG2, CCNJL, CCNL1, CCNYL1, CCR1, CCR3, CCR6, CD180, CD200, CD200R1, CD209, CD24, CD274, CD2BP2, CD300LB, CD36, CD46, CD55, CD6, CD74, CDAN1, CDC14B, CDC14C, CDC40, CDC42, CDC42BPB, CDC42EP3, CDC42SE2, CDCA7L, CDH2, CDH20, CDH26, CDH8, CDK1, CDK17, CDK18, CDK5R1, CDKAL1, CDKN2AIP, CDR2L, CDRT15, CDY2B, CEACAM1, CEACAM20, CEACAM6, CEBPD, CECR2, CELA2B, CEMIP, CEP112, CEP126, CEP164, CEP19, CEP20, CEP70, CERS3, CFAP20DC, CFAP251, CFAP298, CFAP54, CFAP58, CFAP61, CFAP77, CFD, CFH, CFHR3, CHAT, CHCHD4, CHCT1, CHD6, CHDH, CHMP4B, CHN1, CHODL, CHRM3, CHRM5, CHST1, CHST10, CHST14, CHST15, CHST2, CHSY1, CHSY3, CIAO3, CIB3, CIITA, CIMIP2B, CIMIP6, CITED2, CKB, CKMT2, CKS2, CLCN1, CLDN11, CLDN12, CLDN14, CLDN17, CLDN18, CLDN22, CLDN24, CLDN5, CLEC16A, CLEC2D, CLEC3A, CLIC4, CLIC5, CLIC6, CLINT1, CLK4, CLMP, CLPS, CLSTN1, CMIP, CMKLR2, CMPK1, CNGA3, CNGB1, CNTFR, CNTNAP3, COA3, COA7, COA8, COG3, COL13A1, COL14A1, COL21A1, COL22A1, COL23A1, COL4A1, COL4A3, COL6A1, COL6A3, COL9A1, COLEC11, COMMD7, COPB1, COQ8A, COX7A1, CP, CPA4, CPA6, CPAMD8, CPD, CPEB2, CPEB4, CPLX1, CPLX2, CPNE7, CPSF4, CPXCR1, CRACR2A, CRCP, CREB3L1, CREB5, CREG2, CREM, CRISPLD2, CRPPA, CRTAM, CRYBB2, CRYBB3, CRYZ, CS, CSF2RB, CSMD1, CSNK1E, CSNK2A3, CSRP2, CST7, CTBP2, CTCFL, CTNNB1, CTNND2, CTSC, CTSD, CTTNBP2NL, CUEDC1, CUL5, CUTC, CUX1, CUX2, CWC27, CXADR, CXCL10, CXCL12, CXCL13, CXCL14, CXCL17, CXCL6, CXCL8, CXCR2, CYB561, CYB5R3, CYLC2, CYP11B1, CYP19A1, CYP26B1, CYP4A22, CYP4B1, CYP4F12, CYP51A1, CYP7B1, CYP8B1, CYREN, CYRIA, CYTH1, CYTH3, CYTIP, DAAM2, DAB1, DAB2IP, DACH1, DACT2, DARS1, DCBLD1, DCBLD2, DCC, DCDC2C, DCLK3, DCTD, DDO, DDX10, DDX3X, DDX3Y, DDX60L, DEK, DENND1A, DENND1B, DENND3, DEPDC1B, DEPDC5, DERL1, DGCR6, DGKB, DGKH, DGKI, DGLUCY, DHFR, DHX35, DIP2A, DIPK1B, DISC1, DLG1, DLG2, DLK1, DMAC1, DMD, DMRT2, DMRTA2, DNAAF11, DNAAF9, DNAH14, DNAH17, DNAH2, DNAH5, DNAH9, DNAI3, DNAI7, DNAJB12, DNAJB6, DNAJC1, DNAJC11, DNAJC21, DNAJC3, DNAJC5B, DNAJC7, DOCK10, DOCK11, DOCK5, DOK2, DPEP1, DPEP3, DPF3, DPP6, DPPA4, DPY19L1, DPYD, DRD1, DRP2, DSCAM, DTL, DTNA, DTNBP1, DTX1, DUOX2, DUSP1, DUSP23, DUSP9, DYNC2LI1, DYRK3, DYSF, DZIP3, E2F6, EBLN2, ECHDC1, EDA2R, EDAR, EDDM13, EDDM3B, EDEM2, EDEM3, EDIL3, EDN3, EEA1, EEIG1, EFCAB6, EFHC1, EFNB1, EGFLAM, EGFR, EGR2, EHBP1, EHD3, EHF, EIF1AY, EIF2B2, EIF3A, EIF3D, EIF3G, EIF3H, EIF3J, EIF4EBP2, ELAPOR1, ELAVL2, EMID1, EMILIN2, EMILIN3, EML6, EMX1, ENAH, ENDOD1, ENDOV, ENPP6, ENTHD1, EOMES, EPAS1, EPB41L2, EPB41L5, EPG5, EPHA4, EPHA6, EPHA8, EPHB6, EPM2A, EPS8L3, EPX, ERC2, ERCC4, ERCC6, ERCC6L, ERG, ERLIN1, ERMP1, ESR1, ESRRB, ETAA1, ETFBKMT, ETNK1, ETV1, ETV6, EVA1A, EVA1C, EVC, EVI5L, EVL, EYA2, EYA3, F5, FA2H, FAAP24, FABP12, FABP5, FADD, FAM107A, FAM110C, FAM111B, FAM114A2, FAM124B, FAM151A, FAM151B, FAM162B, FAM167A, FAM170B, FAM180A, FAM181B, FAM193B, FAM194C, FAM209B, FAM20B, FAM20C, FAM241A, FAM3B, FAM50B, FAM76B, FAM9C, FANCI, FAR1, FAR2, FAT1, FAT4, FAXDC2, FBN2, FBRSL1, FBXL4, FBXO16, FBXW11, FCAMR, FCHSD2, FDX1, FEM1B, FEM1C, FER, FER1L6, FERMT2, FEZF2, FGF1, FGF16, FGF3, FGFR2, FHAD1, FHDC1, FHOD3, FIGN, FIGNL1, FJX1, FKBP9, FLNB, FLRT1, FLVCR2, FMN2, FMNL1, FMNL2, FMO2, FNBP1L, FNDC9, FOLH1, FOS, FOXB1, FOXC1, FOXD1, FOXD4L5, FOXE1, FOXI3, FOXK1, FOXK2, FOXN2, FOXP1, FRMD4A, FRMD4B, FRMPD4, FRYL, FSBP, FTMT, FUNDC1, FURIN, FYCO1, FYN, FZD10, FZD5, GABRB3, GABRG3, GADD45A, GALNT2, GALNT4, GALNT5, GALNT6, GALNT7, GAREM1, GASK1A, GBP5, GBP6, GCM1, GCOM1, GDA, GDNF, GFRA2, GGT5, GHRH, GHSR, GIMD1, GINS3, GJA1, GJA10, GJB2, GLB1, GLB1L2, GLCE, GLDC, GLI2, GLIS3, GLRX3, GLYATL1, GM2A, GMDS, GMEB1, GMPR, GNAI1, GNAI2, GNMT, GNPAT, GNPNAT1, GNRHR, GOLGA1, GOLGA5, GOLGA8H, GOLIM4, GOPC, GORASP2, GPC1, GPHB5, GPLD1, GPN2, GPR143, GPR151, GPR153, GPR31, GPR45, GPR68, GPR82, GPRC5B, GRAMD1B, GRAMD2B, GREB1, GRHL3, GRIA1, GRIN3B, GRK4, GRK5, GRM4, GSDMB, GSN, GSTCD, GTF2H5, GTF2IRD2, GUSB, GYG1, GYG2, GYPA, H1-4, H3-3A, H4C8, HADH, HAPSTR1, HAS2, HAS3, HBS1L, HDAC8, HDAC9, HDDC2, HEATR6, HECTD2, HEG1, HELB, HEPHL1, HERC3, HERPUD2, HFE, HHEX, HHIPL2, HINT1, HIPK2, HIVEP3, HK2, HLA-A, HLA-C, HMGB4, HMGXB3, HMGXB4, HNF1B, HNRNPD, HOPX, HOXB1, HPR, HPS1, HPSE2, HRH1, HRH2, HS3ST1, HS3ST4, HSD17B6, HSD3B1, HSF2, HSFY2, HSPA13, HSPA4, HTR2A, HTR3E, HTR7, HTRA1, HUNK, HUS1B, IAH1, ICAM2, IDH2, IDO2, IER2, IFI16, IFIT2, IFNGR1, IGF1R, IGFBP3, IGFBP7, IGSF23, IHO1, IKBKE, IL10RA, IL13RA1, IL15, IL18RAP, IL19, IL1R1, IL1RAPL2, IL20, IL20RB, IL21R, IL22RA1, IL33R, IL36G, ILDR1, IMPG2, INHBB, INO80C, INPP4B, INPP5A, INSIG1, INSYN2A, INTS8, IP6K3, IPCEF1, IPMK, IPO13, IPO8, IQCF1, IQCF2, IQCF6, IQGAP2, IQSEC1, IRAK3, IRF1, IRX1, ISCA1, ISCA2, ITGA6, ITGA7, ITGAX, ITGB1, ITGB4, ITGB5, ITGB6, ITPKB, ITPR1, ITPR3, ITPRID1, ITPRID2, IVL, JADE1, JAG1, JAK1, JAKMIP3, JARID2, JCAD, JMJD1C, JPH1, JPH2, KALRN, KAT6B, KATNBL1, KAZN, KCNAB1, KCNB1, KCNC1, KCNC2, KCNC4, KCNE4, KCNF1, KCNH5, KCNH8, KCNIP1, KCNJ15, KCNJ18, KCNJ2, KCNJ4, KCNJ6, KCNK1, KCNK10, KCNK12, KCNK13, KCNK17, KCNK9, KCNMA1, KCNS2, KCNS3, KCTD10, KCTD15, KDF1, KDM4C, KDM5D, KDR, KIAA0040, KIAA0586, KIAA0825, KIAA0930, KIAA1217, KIAA1755, KICS2, KIF13B, KIF23, KIF24, KIF26B, KIF2A, KIF4B, KIF5C, KIRREL1, KITLG, KIZ, KLF13, KLF4, KLF9, KLHL13, KLHL2, KLHL29, KLRG1, KLRK1, KNCN, KREMEN1, KRR1, KRT13, KRT32, KRT6A, KRT6B, KRT75, KRT82, KSR2, KYNU, LAMA1, LAMA3, LAMC1, LAMP3, LAPTM5, LARP1B, LARS2, LBH, LDLRAD2, LENG1, LEP, LETMD1, LGALS9, LGMN, LGR6, LHFPL2, LHPP, LHX2, LIAS, LIFR, LIMCH1, LIMK1, LIMS1, LIMS2, LINGO2, LIPC, LIPJ, LIPT2, LMX1A, LOC102724594, LONRF2, LOXL4, LPAR3, LPCAT1, LRATD1, LRATD2, LRCH3, LRMDA, LRRC18, LRRC32, LRRC4, LRRC4C, LRRC58, LRRC7, LRRC70, LRRC74A, LRRN2, LRRN3, LRRTM3, LRTM1, LTBP1, LTBP2, LTF, LUZP2, LUZP4, LY75-CD302, LY96, LYPLA1, LYRM2, LYSMD4, LYST, LYZ, LYZL2, LZTS1, MACO1, MACROD2, MACROH2A2, MAD1L1, MAEA, MAF, MAFB, MAL2, MAN1A1, MAN2C1, MANBA, MAOB, MAP1B, MAP1LC3A, MAP1LC3C, MAP2K6, MAP3K21, MAP3K9, MAP4K4, MAP7, MAPK8, MAPKAPK2, MARK1, MARK3, MAST4, MATCAP2, MB21D2, MBOAT2, MBTPS1, MC2R, MC3R, MC5R, MCAM, MCEE, MCHR1, MCM10, MCM2, MCTP2, MCU, MCUB, MEAK7, MED10, MED27, MEF2B, MEIG1, MEIS2, MEPE, MERTK, MFHAS1, MFN2, MFSD1, MGMT, MGST2, MICAL2, MID1, MIER3, MKNK1, MLN, MMD, MME, MMEL1, MMP1, MMP12, MMP17, MMP23B, MMP27, MMP3, MMP7, MMP8, MMUT, MNDA, MNT, MOB2, MOCOS, MOCS1, MORC3, MORN1, MPHOSPH6, MPZ, MPZL2, MRAP2, MRAS, MRFAP1, MRGPRE, MRO, MRPL15, MRPL32, MRPL33, MRPL42, MRPS23, MS4A14, MS4A6A, MS4A8, MSI2, MSRB2, MSX2, MTA1, MTAP, MTBP, MTCL1, MTERF1, MTFP1, MTHFD1L, MTHFR, MTMR10, MTNR1A, MTPAP, MTPN, MTRF1, MTRR, MTURN, MTX2, MUC2, MUC4, MUSK, MXD1, MXI1, MYL12B, MYL3, MYLIP, MYLK4, MYO10, MYO18B, MYO1D, MYO9B, MYOCOS, MYOM1, MYOM2, MYOZ3, NAA20, NABP1, NACA2, NAMPT, NAP1L3, NAP1L4, NARS2, NAT8, NCAM2, NCK1, NCK2, NCKAP5, NCOA1, NDFIP1, NDRG1, NDRG4, NDST1, NDST2, NDUFAB1, NDUFV2, NECTIN3, NEDD4, NEDD4L, NEIL3, NEK1, NEK10, NEK6, NEK7, NELL1, NES, NEUROG3, NFASC, NFIL3, NHSL3, NIBAN1, NIM1K, NIPAL1, NIPAL2, NIPAL3, NKAIN2, NKRF, NKX6-2, NLGN4Y, NLRC5, NLRP1, NMBR, NME5, NMI, NMUR2, NNMT, NOL10, NOS1, NOS2, NOTCH2, NOTCH3, NPHP1, NPHP4, NPIPA5, NPIPA7, NPIPB11, NPIPB13, NPIPB9, NPR3, NPSR1, NPY, NR2C1, NR2F2, NR3C1, NR5A2, NRBF2, NREP, NRF1, NRG1, NRIP1, NRIP3, NRP2, NRXN1, NRXN3, NSDHL, NSUN4, NT5C, NT5DC3, NTNG1, NTPCR, NTRK2, NTS, NTSR1, NTSR2, NUBP1, NUBPL, NUCB2, NUDT12, NUDT16L1, NUFIP1, NUP160, NUP35, NUP93, NUPR2, NXN, OAS2, OAT, OCA2, OIT3, OLFM4, ONECUT3, OPCML, OPN5, OPRD1, OPRK1, OR10V1, OR2S2, OR2W3, OR2Z1, OR4A47, OR4B1, OR4S1, OR4X1, OR5H2, OR5H6, OR6J1, OR7C1, OR7G3, OR9A4, ORC5, ORM2, OSBPL10, OSBPL1A, OSBPL6, OSBPL8, OSMR, OTOF, OTOL1, OTOS, OTULINL, P2RX4, P2RY1, P2RY6, PABPC1, PABPC3, PADI2, PAK2, PAK3, PALLD, PALM2AKAP2, PANX1, PAPPA, PAPSS2, PAQR8, PARD3B, PARM1, PARP11, PARP12, PARP14, PARP15, PARP8, PBDC1, PBRM1, PC, PCBP3, PCDH11Y, PCDH18, PCDH7, PCDH8, PCK1, PCLO, PCNP, PCP4L1, PCSK1, PCTP, PDC, PDCD1LG2, PDCD2, PDCD6IP, PDE10A, PDE4D, PDE6A, PDE7A, PDE8A, PDE8B, PDGFRA, PDILT, PDK1, PDLIM1, PDP1, PDPN, PDZD8, PDZRN3, PDZRN4, PEAK1, PEAR1, PELI2, PEMT, PFDN1, PFKFB3, PFKL, PGBD5, PGC, PGF, PGPEP1L, PGS1, PHACTR3, PHACTR4, PHC1, PHF2, PHGDH, PHLDA1, PHYHIP, PI3, PICALM, PICK1, PID1, PIGR, PIK3CD, PIK3R1, PIP, PIRT, PITPNC1, PITPNM3, PIWIL4, PKD1L1, PKD2L1, PKD2L2, PKP2, PLA2G4C, PLA2G6, PLA2R1, PLAAT2, PLAC8, PLAT, PLAUR, PLB1, PLCB4, PLEKHA2, PLEKHA5, PLEKHG4B, PLEKHG5, PLEKHG7, PLGRKT, PLK2, PLPP3, PLPP4, PLS1, PLSCR2, PLXNA1, PMP2, PNKD, PNLDC1, POLA2, POLDIP3, POLR3D, POM121, POMT2, POTEA, POU1F1, POU2AF2, POU2F2, PP2D1, PPARD, PPARGC1B, PPIF, PPM1H, PPP1R12B, PPP1R14C, PPP2R2A, PPP4R3C, PPP5C, PRDM1, PRELID2, PREP, PRKACB, PRKAR1B, PRKCQ, PRKG1, PRL, PRLHR, PRMT2IP, PRMT7, PRMT8, PRNP, PROK1, PROKR2, PROM1, PROS1, PROX1, PRP4K, PRPF40A, PRPF40B, PRSS23, PRSS8, PRTFDC1, PRTG, PSAP, PSD2, PSD4, PSG6, PSKH2, PSMC1, PSMG2, PSMG4, PSORS1C1, PTAFR, PTBP1, PTCH1, PTGER4, PTGR3, PTK7, PTPN2, PTPRA, PTPRE, PTPRJ, PTPRM, PTPRU, PTTG2, PURG, PVRIG, PWP1, PWWP3A, PXDN, PXDNL, PYGB, QTMAN, RAB12, RAB31, RAB33A, RAB3B, RAB4A, RAB5IF, RAC2, RAD51AP2, RALBP1, RALGAPA2, RALGPS2, RANBP10, RANBP3L, RANBP6, RAP2B, RAPGEF2, RAPGEF4, RAPGEF5, RARA, RASD1, RASEF, RASGEF1B, RASSF10, RBBP6, RBBP8, RBFOX1, RBFOX2, RBM19, RBM24, RBM6, RBMS1, RBMS3, RBMY1A1, RBPMS, RCAN2, RCC1L, RCE1, RCOR3, RDH14, RDH16, REEP2, REN, RERG, RESF1, RETREG1, RFFL, RFLNA, RFPL4B, RFT1, RFX3, RGS12, RGS20, RGS3, RHCE, RHCG, RHEX, RHOB, RHOH, RIMBP2, RIMS3, RIN3, RIPOR2, RNASE12, RNF150, RNF152, RNF19B, RNF212B, RNF8, RNGTT, RNLS, ROBO2, ROPN1B, ROR1, RORA, RPP30, RPS16, RPS4Y1, RPS4Y2, RPS6KA2, RPS6KA3, RPS6KA5, RPS6KC1, RPTOR, RRAS2, RREB1, RSL24D1, RSPH1, RSPH3, RSRC1, RTN1, RTP1, RTP4, RTRAF, RUFY4, RUNX1, RUNX2, RUSC2, RWDD4, RYK, RYR3, S100A12, S100A7, S100A7A, S100A8, S100A9, SAA2, SAA2-SAA4, SAA4, SACK1D, SAMD5, SASH1, SATB1, SC5D, SCAI, SCAPER, SCARB1, SCFD2, SCGB1A1, SCGB3A1, SCMH1, SCML4, SCN11A, SCN5A, SCN8A, SCNN1B, SCP2, SDK1, SDK2, SDR42E1, SDR9C7, SEC16B, SEC23B, SEC31A, SEC31B, SEL1L3, SELENOF, SELENOK, SELENOO, SELENOP, SELENOS, SELP, SELPLG, SEMA6A, SEMA6D, SEMG2, SERBP1, SERGEF, SERP1, SERP2, SERPINA1, SERPINA3, SERPINB13, SERPINB3, SERPINB4, SERPINB7, SERPINE1, SERPINE2, SERPINF1, SESN3, SETD3, SETX, SFXN1, SFXN5, SGPP2, SGSM2, SH2B2, SH2D1B, SH2D4B, SH3BGR, SH3BP2, SH3PXD2B, SHANK2, SHB, SHC3, SHCBP1, SHF, SHISA6, SHISAL2A, SHLD1, SHROOM2, SIAH1, SIAH3, SIGLEC15, SIL1, SIM1, SIM2, SIMC1, SIPA1L1, SIPA1L2, SIRPA, SIRPD, SIRT3, SLA2, SLAMF1, SLC10A2, SLC15A2, SLC17A5, SLC18A1, SLC1A3, SLC1A5, SLC22A16, SLC22A25, SLC22A3, SLC23A2, SLC25A18, SLC25A24, SLC25A30, SLC25A31, SLC25A33, SLC25A41, SLC25A51, SLC26A5, SLC26A7, SLC27A6, SLC28A2, SLC2A7, SLC2A9, SLC30A10, SLC31A2, SLC33A1, SLC35D1, SLC35D4, SLC35F6, SLC35G1, SLC35G3, SLC35G4, SLC38A11, SLC38A12, SLC38A4, SLC39A10, SLC39A11, SLC39A12, SLC41A2, SLC44A1, SLC49A3, SLC4A11, SLC4A1AP, SLC4A7, SLC51A, SLC51B, SLC5A12, SLC5A3, SLC66A2, SLC6A7, SLC7A11, SLC7A14, SLC9A2, SLC9A4, SLC9A9, SLF2, SLFN5, SLIT2, SLPI, SMAD2, SMAD6, SMAGP, SMARCA2, SMC3, SMG6, SMIM14, SMIM15, SMIM20, SMIM21, SMIM24, SMOC2, SMPD3, SMYD2, SMYD3, SNAI2, SNCAIP, SND1, SNX10, SNX19, SNX29, SNX8, SOCS1, SOCS2, SOD2, SOHLH1, SORCS1, SORD, SOWAHB, SOX2, SOX6, SP100, SP140L, SP3, SPATA31A7, SPATA31D1, SPATA31G1, SPATA33, SPDYE10, SPIDR, SPIN1, SPINK2, SPINK7, SPINT3, SPIRE1, SPIRE2, SPMIP3, SPOCD1, SPOCK1, SPOCK2, SPON1, SPOP, SPRED2, SPRY3, SPTY2D1, SRGN, SRL, SRPRB, SRRM1, SRRM3, SRSF5, SRY, SS18L1, SS18L2, SSR1, SSR3, SSX2IP, ST14, ST3GAL4, ST6GAL1, ST6GAL2, ST6GALNAC6, ST8SIA1, ST8SIA2, STAB1, STARD13, STARD4, STAT5A, STAU2, STK10, STK17A, STK3, STMND1, STMP1, STN1, STRA8, STRIP1, STS, STXBP1, SUB1, SUCLA2, SUCNR1, SULF2, SULT1A1, SUSD1, SUSD2, SUSD6, SV2B, SVOPL, SYF2, SYN3, SYNJ2, SYNM, SYT17, SYTL5, TACR1, TAF1B, TAF7L, TARBP1, TARS1, TARS3, TAS1R1, TAS2R43, TBC1D1, TBC1D14, TBC1D16, TBC1D19, TBC1D22A, TBC1D28, TBC1D9, TBL1X, TBL1Y, TBL2, TBX15, TBX19, TBX3, TBXAS1, TC2N, TCEAL2, TCERG1, TCERG1L, TCF4, TCN1, TDRD9, TDRP, TEAD1, TEAD4, TECRL, TECTB, TENM2, TEX2, TEX26, TEX29, TEX35, TEX46, TEX51, TFAP2B, TFAP2C, TFCP2L1, TFG, TGFBR2, TGFBRAP1, TGIF1, TGIF2LY, TGM2, TGM6, THAP1, THAP12, THAP8, THBS2, THEM6, THNSL2, THOC3, THSD4, THY1, TICRR, TIMELESS, TIPRL, TKTL2, TLCD3B, TLE3, TLE4, TLK1, TLL1, TLR4, TLR5, TLR6, TLR7, TM4SF18, TM4SF20, TM6SF1, TMC3, TMCO4, TMCO5A, TMED10, TMEM100, TMEM106B, TMEM117, TMEM131, TMEM132D, TMEM132E, TMEM163, TMEM17, TMEM171, TMEM178B, TMEM185B, TMEM200C, TMEM201, TMEM202, TMEM204, TMEM235, TMEM240, TMEM242, TMEM243, TMEM244, TMEM263, TMEM267, TMEM268, TMEM52, TMEM61, TMEM65, TMEM68, TMEM87B, TMEM8B, TMOD1, TMPRSS11D, TMPRSS11F, TMSB4Y, TMTC1, TMTC2, TMX1, TMX3, TNC, TNFAIP2, TNFRSF10C, TNFRSF10D, TNFRSF21, TNIK, TNIP2, TNIP3, TNN, TNR, TNRC6C, TOX2, TOX3, TP73, TPBG, TPD52L1, TPD52L2, TPK1, TPM1, TPST1, TPTEP2-CSNK1E, TRABD2B, TRAP1, TRAPPC9, TRERF1, TREX1, TRIB1, TRIB2, TRIL, TRIM2, TRIM32, TRMO, TRMU, TRPC5, TRPM2, TRPM6, TRPM8, TRPS1, TRPV3, TRUB1, TSC22D3, TSG101, TSHZ2, TSLIG2, TSN, TSPAN17, TSPAN18, TSPAN5, TSPEAR, TSPY3, TSPY8, TTC23L, TTC29, TTC39B, TTC4, TTC8, TTLL11, TUBB1, TUBB8B, TUBGCP3, TULP4, TUSC3, TUT7, TWSG1, TXNDC5, TXNDC8, TXNL4A, TYW1B, UACA, UBASH3B, UBE2D2, UBE2E1, UBE2E2, UBE2G1, UBE2H, UBE2N, UBE2Q2, UBE2T, UBE2U, UBE3D, UBIAD1, UBR4, UCHL1, UCN3, UGT2B7, UNC5A, UNC5B, UPF1, UPF3A, UPK3BL1, UQCC2, UROD, USP25, USP28, USP31, USP4, USP47, USP48, USP9Y, UST, UTP14C, UTY, VAC14, VANGL1, VAPA, VASH1, VAV3, VCX2, VCX3A, VDAC1, VIT, VMA22, VMP1, VNN1, VPS35L, VRTN, VSTM4, VWA5B1, VWA5B2, VWA8, WDFY4, WDR1, WDR11, WDR27, WDR5B, WFDC12, WFDC2, WIPF1, WIPI1, WIPI2, WNT3A, WNT5A, WNT7A, WSCD1, WT1, WWC3, WWOX, XCL1, XDH, XKR9, XPA, XPNPEP1, XPR1, XXYLT1, YBX1, YES1, YTHDC2, YWHAQ, ZBED2, ZBP1, ZDHHC11, ZDHHC14, ZFP36L1, ZFP64, ZFY, ZFYVE9, ZG16, ZKSCAN1, ZMYM1, ZMYM2, ZMYM6, ZMYND11, ZMYND12, ZNF133, ZNF148, ZNF248, ZNF276, ZNF28, ZNF354A, ZNF366, ZNF407, ZNF462, ZNF469, ZNF496, ZNF518B, ZNF519, ZNF532, ZNF536, ZNF562, ZNF586, ZNF589, ZNF596, ZNF638, ZNF644, ZNF648, ZNF658, ZNF664-RFLNA, ZNF678, ZNF696, ZNF704, ZNF782, ZNF814, ZNF846, ZNRF2, ZP4, ZSCAN2, ZSCAN20, ZSCAN26, ZSCAN5A, ZSWIM6

Column: pnas.2315096120.sd05.xlsx-inflammation_enhancers-Gene_Name
Caption: Dataset S05 (XLSX)  Click here for additional data file
Genes (81): CCL1, CCL11, CCL13, CCL17, CCL19, CCL2, CCL20, CCL21, CCL22, CCL25, CCL26, CCL27, CCL28, CCL7, CCL8, CXCL1, CXCL10, CXCL11, CXCL12, CXCL13, CXCL14, CXCL17, CXCL2, CXCL3, CXCL5, CXCL6, CXCL8, IFNA5, IFNA8, IFNK, IL10, IL10RA, IL10RB, IL11, IL12A, IL13RA2, IL15, IL16, IL17B, IL17C, IL18, IL19, IL1A, IL1B, IL1R1, IL1R2, IL20, IL20RA, IL20RB, IL21R, IL22, IL22RA1, IL22RA2, IL23A, IL24, IL25, IL27, IL2RB, IL32, IL33, IL33R, IL34, IL37, IL6, IL7, IL9, S100A10, S100A11, S100A12, S100A13, S100A14, S100A16, S100A2, S100A3, S100A4, S100A5, S100A6, S100A7, S100A7A, S100A8, S100A9

Column: pnas.2315096120.sd01.xlsx-S100A8-Gene_Name
Caption: Dataset S01 (XLSX)  Click here for additional data file
Genes (327): ABLIM2, ACADSB, ACKR4, ACSS2, ADAMTS8, ADCY9, ADGRB2, AEBP2, AGA, ALDH8A1, ALG10, ALG10B, ANO9, ARID2, ARL5A, ARSF, ARX, ATP6V0D1, B3GNT2, B3GNT5, BCAT2, BCKDHB, BCL2L13, BHLHE41, BLOC1S3, BMAL1, BMF, BORCS6, C1orf74, C6orf62, C9orf85, CACUL1, CAMK2D, CASP3, CCKAR, CCM2, CCN1, CD300H, CD9, CDAN1, CDC27, CDKAL1, CEP89, CEP97, CFAP299, CHM, CLCN3, CMC4, CMKLR1, CNOT11, CNOT6L, CNOT8, CNPY3, CORO1C, CTNND2, CYP3A43, CYTH1, DAP, DCAF4, DCTD, DCTN4, DDIAS, DDX4, DEFB115, DIPK2A, DKK2, DNM2, DNMBP, DROSHA, EBPL, EFHD1, EIF2AK1, EIF2AK3, EIF2S1, EIF3M, ELL, ERBIN, EYA2, F2RL1, FABP6, FADD, FAM222B, FAM227A, FBRS, FBXL13, FBXO5, FBXW7, FGD6, FJX1, FOXK1, FOXP2, GADD45A, GALNT18, GAPVD1, GAS1, GATAD2B, GCLM, GCSH, GGA1, GIMAP4, GIN1, GLRA2, GLUD1, GMNC, GMPR, GRIPAP1, GRN, GTPBP1, GUCY1A2, H2AC21, H3-3B, HABP2, HAPSTR1, HDAC6, HEPHL1, HIF1A, HINT2, HIRIP3, HSPA9, HTATIP2, HYKK, ICE1, IFIT2, IFT52, IVL, JADE1, JMJD1C, KAZN, KCNG2, KCTD2, KDM3A, KDM4B, KHSRP, KIF21B, KIF5B, KIT, KLHL38, KRAS, LGALS8, LRRC61, LSS, MACO1, MAP1LC3B2, MARK3, MARK4, MAST3, MCM3, MED1, MED23, MEPCE, MESP2, MICAL2, MINAR2, MKKS, MPHOSPH10, MPND, MPV17L2, MRAP2, MRPL15, MRPL30, MRPL54, MTFR2, MTURN, MXD1, MYH9, N4BP2L2, NAPA, NAXE, NCAPG, NCOR2, NDUFS8, NELL1, NELL2, NFIB, NOA1, NRBF2, NRG1, OR4C46, OR4D9, PAIP2B, PAMR1, PARP8, PATL1, PCCA, PDE1C, PDGFC, PDSS1, PENK, PGLS, PITPNM1, PITPNM2, PLA2G1B, PLPPR4, PLXNA2, PMS1, POU3F4, PPARGC1B, PPP1R17, PPP1R37, PPP2R5C, PPP4R2, PPP6R3, PRDM10, PRG2, PROS1, PRR23B, PRR36, PSMC6, RAB43, RABL3, RAD51B, RAP2B, RAPGEF5, RASGEF1B, RASSF3, RBFOX1, RERE, RFPL1, RFX7, ROCK1, RRP9, RSU1, RUVBL1, RUVBL2, S100A9, SART1, SDF2, SDR9C7, SEMA3E, SENP2, SERP2, SF1, SF3B1, SF3B4, SH2D3A, SH3BP5L, SHC1, SIRPG, SLC16A6, SLC35A2, SLC4A10, SLC8B1, SLN, SLX4IP, SMARCAL1, SMIM26, SND1, SNX33, SOAT1, SOWAHC, SPATA7, SPEF1, SPHK2, SPIN4, SPP2, SPRR1B, SPRR2F, SPRTN, SRP54, STARD13, STAT1, STAT3, STK24, STMN2, STMND1, STS, SUGP1, SULT1B1, SUPT7L, SWSAP1, TAF3, TAPBPL, TAX1BP1, TBCCD1, TECTA, TENT2, TEX44, TFAP2B, TFAP2D, TG, THAP2, THG1L, TICAM1, TIPARP, TLE1, TMC1, TMC7, TMED7-TICAM2, TMEM106B, TMEM132C, TMEM165, TMEM176B, TMTC2, TRA2A, TSTD2, TTC39C, TTYH3, TUBA1C, TUT7, TXNDC8, TYW1, UBA6, UBAP1, UBE2H, UBE2V1, UFSP2, USP10, UTP6, VN1R5, VSNL1, WNT11, XPR1, YJU2, YPEL5, ZBTB38, ZFC3H1, ZNF140, ZNF25, ZNF282, ZNF333, ZNF443, ZNF558, ZNF609, ZNF627, ZNF692, ZNF716, ZXDB
